Paper: PMC12177066 (part 1 of 7)
Gene lists read by software from the paper's tables and supplementary files (Rummagene). Names were converted to human gene symbols, whatever the organism studied; row order is not kept.

Column: 41698_2025_963_MOESM2_ESM.xlsx-Data_01_IPA_DE-Unnamed_1
Genes (356): FANCI, HSP90AA1, GAPDH, IGF1R, HSPB1, TRAF6, INSR, AGO2, SPP1, CPT1A, HIF1A, THY1, PROM1, ACTA2, MYD88, CCNB1, MLH1, POSTN, SMAD3, LGALS3, MYC, PMEL, CD79B, LDHB, MUC5AC, EZH2, IRF3, PTPN11, WEE1, MMP7, EOMES, S100A12, HDAC3, PF4, ATG12, H2AC21, RB1, PIK3CA, FOXP3, SOCS3, ALOX5, UBB, CCND1, GGT1, GLS, TACSTD2, HLA-B, KLRC1, IGF2BP1, HK1, STAT3, CDKN1C, PAK1, ITGAE, RHOA, ELAVL1, RPS6KA1, GNLY, CD44, NFKB1, RELA, BCL2L11, CASP10, CXCR3, JUND, ALDOA, MMP9, SMAD2, TBX21, LYVE1, MKI67, NFKBIA, SMAD4, NTRK1, CTSK, NCR1, AKR1B10, CD86, SRC, ITGB1, ICAM1, RPS6, CDK6, POU5F1, FLT1, TP63, VSIR, CD36, BAD, YAP1, HRAS, FASN, AIFM1, JUN, ZAP70, H2BC12L, ERBB4, RAD51, HAVCR2, IFIT1, IL18, IL2RG, IL33, TNFRSF4, MAF, CD4, KIR2DL3, CD28, ARG1, PTGES2, STAT4, SHH, BRCA1, CD274, CAV1, BIRC3, NCAM1, APC, S100P, SOD2, ARID3A, PRKCB, NANOG, PIK3R2, AGER, PDCD1LG2, MET, VIM, NT5E, HLA-A, SPI1, MSH2, VEGFD, PLAUR, VCAM1, CD34, BID, PDPN, ERG, CD3D, GZMA, CD3G, SIRT1, GCG, MAP2K2, CD8A, SFRP4, SIRT2, CYCS, CDK4, GSK3B, GATA3, IL4, TBK1, TFRC, LMNA, CASP3, IGF2BP3, NFATC1, TOP2A, BAX, LCK, NOS3, DNMT1, KIR3DL1, ITGA5, SSTR2, CUL1, COL1A1, SUMO1, PDGFB, CALR, CXCR5, GLB1, HDAC2, CREB1, NRF1, AKT1, MAPK9, TAP2, MUC1, FADD, CCR7, FUT4, CDH2, FN1, IL15RA, STAT6, PRDM1, KRT1, ACTA1, SDHA, SMARCA4, TOMM20, LAMP1, CEACAM8, CD33, PRKAA1, HLA-E, BRAF, LDLR, PPIA, TUBB, BECN1, MAPK14, CHI3L1, PARP1, DHFR, CDK1, CD177, LAG3, MMP1, CD63, GLP1R, S100A4, CD99, FABP4, ITGAM, PLCG2, ADORA2A, TP53, KDM3A, STAT5B, HSPA1B, CXCR4, S100A9, RPS6KB1, PTGS2, MX1, ITGB2, MMP8, CD163, PDGFRA, TGFB1, ATG5, CD3E, ARID1A, TNFRSF10B, PCNA, MAP3K7, TNFAIP3, ATM, TLR8, H2AX, TRAF1, CCR6, PVR, IDH1, MAPK1, CAT, IL6R, SMAD5, NECTIN4, H3C3, GUSB, MRC1, PTPRC, SYK, PRAME, ROCK2, CTSG, CREBBP, CTLA4, SFRP1, PYCARD, ATR, LAMP2, PTCH2, RARB, ENTPD1, B2M, G6PD, TNF, STING1, IL12RB1, SOX9, PLAU, ALDOB, FGFR2, CDH1, CD83, TLR9, POU2F2, UBE2C, S100A8, MMP3, KRT8, FCGR3A, SIGLEC5, TSC2, IL12A, MYB, CHEK2, ATF2, IKZF1, SQSTM1, EPCAM, MPO, CD70, MSH6, NSD3, CSF1, AURKA, CDK2, MDM2, ALK, MTOR, MAP2K1, AKT1S1, PIK3CG, NR3C1, CA3, STAT5A, PGR, CD276, RUNX3, CDKN1B, HLA-C, ISG15, PTPN6, TRAF2, TOP1, HLA-G, HLA-F, IKBKE, TNFRSF18, FGF2, IL3RA, RPTOR, KRT19, STAT2, NQO1, PPP2CA, CHEK1, BCL6, KRT76, IL2RA, HDAC6, CA9, FOXO4, ENO2, TP73, CCR3, CCL18, KDR, IL1B, HMOX1, MMP14, ERBB2, KIT, STAT1, IL5RA, PIK3R1, OCLN, F3, MS4A2

Column: 41698_2025_963_MOESM2_ESM.xlsx-Data_01_IPA_DE-Unnamed_3
Genes (357): SMAD2, ITGA5, ISG15, SQSTM1, AIFM1, HLA-G, CD4, FANCI, CD44, TNFAIP3, ATF2, KLRC1, S100A12, TAP2, MSH2, OCLN, BCL2L11, CDH1, TFRC, SMARCA4, MTOR, ATM, PDCD1LG2, LYVE1, FGF2, THY1, MAPK1, PVR, SPI1, HLA-F, IL33, SPP1, SHH, SIRT1, CD79B, CCR7, JUND, TNF, ERBB4, PPP2CA, MSH6, PIK3CA, UBB, NFKBIA, SIGLEC5, EZH2, EPCAM, PMEL, HDAC6, CD163, SOD2, PLAU, S100A4, POSTN, CD3G, ICAM1, TGFB1, RUNX3, NRF1, HLA-A, KIT, CD70, CDK6, TOP1, POU5F1, PRKCB, SFRP4, HRAS, ERBB2, H2BC12L, MET, CALR, BRCA1, GLB1, AKT1S1, CDK1, VIM, TRAF6, TOP2A, HDAC3, SUMO1, SOCS3, LGALS3, IL15RA, HIF1A, MAF, APC, PTCH2, IL2RA, CUL1, MKI67, CXCR5, PDGFRA, ROCK2, PIK3CG, TP73, SMAD5, PPIA, SIRT2, ATR, HSPB1, PF4, MDM2, MMP1, TP53, HSPA1B, AKR1B10, CXCR4, PLCG2, RAD51, CA9, LMNA, SMAD4, BAX, LCK, STAT4, SSTR2, FOXP3, SDHA, IDH1, CEACAM8, BRAF, MMP8, INSR, GSK3B, CTSK, STAT6, MMP9, NFATC1, TSC2, MUC1, FOXO4, PLAUR, ARID3A, CD63, TNFRSF10B, VSIR, PTPN6, CXCR3, ALDOB, CDK4, TLR8, CCL18, CCNB1, BCL6, TP63, AURKA, COL1A1, ENO2, LDHB, UBE2C, IGF2BP3, CTSG, TNFRSF4, HLA-C, ZAP70, RPS6, MS4A2, MMP7, MAPK9, NFKB1, PIK3R2, CAT, IL18, MX1, PRAME, H2AX, LAG3, LAMP2, CD36, NT5E, ARG1, NECTIN4, NCAM1, CD177, CD34, CCND1, AKT1, IKBKE, RPTOR, IKZF1, AGER, IFIT1, ITGB2, PTPRC, RHOA, CREBBP, TLR9, MMP3, CCR3, GNLY, TBK1, FUT4, PTPN11, IRF3, MAP3K7, CSF1, HMOX1, KLRC4-KLRK1, RARB, ITGAM, IL5RA, PDPN, ACTA2, PTGES2, ALOX5, NANOG, CHEK1, GGT1, SRC, H3C3, PIK3R1, CDK2, MMP14, CDKN1C, CYCS, IL4, MAP2K2, CD3E, TRAF1, PRKAA1, CASP3, MYC, PROM1, PYCARD, STING1, S100A9, ERG, PRDM1, STAT1, STAT2, MYD88, ADORA2A, CD28, POU2F2, KRT1, NSD3, CHEK2, RB1, CHI3L1, KRT8, B2M, TBX21, TOMM20, FABP4, LAMP1, CD86, HAVCR2, ARID1A, MUC5AC, CD274, IL2RG, STAT5B, ELAVL1, IGF2BP1, VEGFD, F3, FCGR3A, S100P, CPT1A, CCR6, MRC1, SFRP1, DNMT1, ATG5, FLT1, PARP1, CD33, PDGFB, FN1, IL12A, ALDOA, S100A8, HLA-E, NTRK1, GATA3, VCAM1, KIR2DL3, HDAC2, ENTPD1, RELA, AGO2, GLP1R, ITGB1, IGF1R, RPS6KB1, NQO1, BIRC3, ATG12, FADD, WEE1, MYB, CD99, KRT19, CD3D, CDH2, CTLA4, KDR, ALK, GLS, STAT3, MLH1, GAPDH, BID, PAK1, MPO, HK1, GUSB, PTGS2, PCNA, IL6R, TNFRSF18, EOMES, SOX9, BAD, NR3C1, MAPK14, TACSTD2, NOS3, GZMA, DHFR, SYK, IL1B, HSP90AA1, PGR, CAV1, CREB1, JUN, GCG, TUBB, FGFR2, IL12RB1, CASP10, CD8A, NCR1, CD83, HLA-B, ACTA1, H2AC21, CA3, TRAF2, YAP1, STAT5A, KRT76, KDM3A, KIR3DL1, CD276, ITGAE, G6PD, FASN, IL3RA, SMAD3, MAP2K1, RPS6KA1, LDLR, CDKN1B, BECN1

Column: 41698_2025_963_MOESM2_ESM.xlsx-Data_05_IPA_univariate-Unnamed_3
Genes (22): IFNG, H3C3, IKZF1, IL2RA, IRF5, CDKN1B, CD3E, GZMA, DUSP6, ZAP70, CCNE2, MAPK14, LCK, PARP1, GCG, PTPRC, WNT3A, CD79A, GSK3B, ETS1, MAPK1, ITGAL

Column: 41698_2025_963_MOESM2_ESM.xlsx-Data_05_IPA_univariate-Unnamed_5
Genes (29): RPS6KA1, MYD88, HRAS, PDGFB, PLCG2, ATR, YAP1, EZH2, CDKN1C, FANCI, INS, ACTA2, GATA3, KIR3DL1, SFRP4, KIR2DL3, SHH, HSP90AA1, COL1A1, FN1, CTNNB1, ATF2, FGF2, SPP1, CD36, AKT3, TNFRSF10B, PCNA, ADORA2A

Column: 41698_2025_963_MOESM2_ESM.xlsx-Data_05_IPA_univariate-Unnamed_7
Genes (29): MAPK14, IFNG, PTPRC, MAPK1, BCL6, CD44, S100A4, IL2RG, IL3RA, GGT1, PARP1, SFRP1, CD3E, TP73, RB1, KIT, TOP2A, LCK, CDKN1B, PRAME, GNLY, KLRC1, ITGAL, CXCR3, ITGAE, EZH2, IKZF1, SYK, GZMA

Column: 41698_2025_963_MOESM2_ESM.xlsx-Data_05_IPA_univariate-Unnamed_9
Genes (53): CTSK, CD34, PLCG2, ADORA2A, FLT1, RPS6KA1, TOP2A, IL33, FN1, GSK3B, COL1A1, YAP1, KDR, FANCI, MMP14, ATF2, INSR, BIRC5, TBK1, IRF3, SDHA, RHOA, EZH2, CTLA4, BRAF, BAD, SHH, SOX9, F3, STAT6, ACTA2, HPGD, ENO2, CREB1, HRAS, HSP90AA1, CA9, FUT4, PTPRC, PPP2CA, RELA, MMP3, SIRT3, CRP, CTNNB1, CDK6, CDH2, BID, PIK3CA, ROCK2, MYD88, FOXP3, CD36

Column: 41698_2025_963_MOESM2_ESM.xlsx-Data_05_IPA_univariate-Unnamed_12
Genes (11): IL3RA, PARP1, GZMA, OCLN, LCK, VSIR, EZH2, SYK, CDKN1B, MYC, PDGFRA

Column: 41698_2025_963_MOESM2_ESM.xlsx-Data_05_IPA_univariate-Unnamed_14
Genes (39): TP63, AKR1B10, KIR3DL1, YAP1, SPP1, AKT3, ACTA2, CD36, CTNNB1, RPS6KA1, MAP1LC3B, FGF2, ALOX5, KIR2DL3, NTRK1, BIRC3, MMP14, CTLA4, HSP90AA1, HRAS, FLT1, SHH, EZH2, FANCI, PCNA, MYD88, TNFRSF10B, GATA3, ISG15, ALDOA, ADORA2A, PDGFB, COL1A1, CDK2, ATF2, CDH2, IFIT1, AKT1, ATR

Column: 41698_2025_963_MOESM2_ESM.xlsx-Data_05_IPA_univariate-Unnamed_16
Genes (31): ALK, GNLY, EZH2, MAPK14, SYK, SFRP1, ICAM1, CD44, IKZF1, ITGAE, MDM2, TOP2A, RB1, BRCA1, BCL6, ERBB2, MYB, CHEK1, WEE1, GGT1, PARP1, PRAME, CD28, STAT3, IL2RG, CXCR5, KLRC1, CD70, MAPK9, CD3E, PTPRC

Column: 41698_2025_963_MOESM2_ESM.xlsx-Data_05_IPA_univariate-Unnamed_18
Genes (39): MAP2K1, FLT1, ENO2, HSP90AA1, SHH, CDK6, EZH2, CA9, RHOA, PTPRC, RELA, SDHA, KIR3DL1, HRAS, MMP14, KDR, SOX9, ITGA5, CD36, BAD, INSR, ROCK2, FN1, ADORA2A, YAP1, CAV1, FOXP3, HPGD, PLCG2, CDH2, IRF3, GSK3B, CREB1, COL1A1, ACTA2, CTLA4, IKBKG, MYD88, PDGFB

Column: 41698_2025_963_MOESM2_ESM.xlsx-Data_06_IPA_univariate_stats-Unnamed_7; 41698_2025_963_MOESM2_ESM.xlsx-Data_06_IPA_univariate_stats-Unnamed_8
Genes (134): CXCR5, WEE1, ALOX5, TOP2A, FLT1, GATA3, EZH2, WNT3A, IL2RG, FANCI, KIR3DL1, TP63, FN1, SFRP4, ZAP70, MAP2K1, OCLN, ICAM1, CDKN1C, RHOA, GGT1, CDK2, CREB1, BCL6, KLRC1, CDK6, ERBB2, TBK1, FOXP3, HPGD, CDH2, ETS1, F3, KIR2DL3, MYC, IL2RA, YAP1, ITGAL, ALK, PIK3CA, PDGFRA, CHEK1, PRAME, S100A4, CTSK, BID, ALDOA, GSK3B, IL33, HSP90AA1, CD36, MAPK14, BRCA1, DUSP6, KIT, FGF2, STAT6, H3C3, CD34, SOX9, TNFRSF10B, LCK, MYB, IFIT1, IRF3, IKBKG, CRP, RB1, BIRC3, CA9, AKR1B10, CDKN1B, HRAS, NTRK1, SHH, CCNE2, RPS6KA1, PPP2CA, CAV1, COL1A1, FUT4, MAPK9, IRF5, MMP3, ATF2, IFNG, SFRP1, CXCR3, CD28, MAPK1, PTPRC, INS, PLCG2, ITGAE, PCNA, ISG15, SYK, STAT3, ADORA2A, BIRC5, AKT1, RELA, GCG, MMP14, CTNNB1, GZMA, GNLY, MDM2, IKZF1, VSIR, ENO2, KDR, ITGA5, PARP1, CD3E, SPP1, INSR, ROCK2, SDHA, CD70, CTLA4, CD44, TP73, ATR, BAD, BRAF, PDGFB, MYD88, MAP1LC3B, IL3RA, SIRT3, CD79A, AKT3, ACTA2

Column: 41698_2025_963_MOESM2_ESM.xlsx-Data_07_IPA_multivariate-Unnamed_3; 41698_2025_963_MOESM2_ESM.xlsx-Data_19_IPAonly_Features-Unnamed_15
Genes (29): IRF5, CD79A, CDKN1C, MAPK1, LCK, ATR, EZH2, YAP1, BCL2L11, DUSP6, PCNA, H3C3, ITGAL, IL2RA, STING1, INS, GZMA, CTNNB1, PDGFB, CCNE2, KIR3DL1, CD3E, CDKN1B, SPP1, SHH, IFNG, PTPRC, CD36, AKT3

Column: 41698_2025_963_MOESM2_ESM.xlsx-Data_07_IPA_multivariate-Unnamed_7; 41698_2025_963_MOESM2_ESM.xlsx-Data_19_IPAonly_Features-Unnamed_13
Genes (33): F3, ACTA2, FUT4, MAP2K2, ENO2, ITGAL, CD3E, INS, ITGAE, CD36, FANCI, RELA, IRF3, CDKN1B, PTPRC, PIK3CA, CDH2, IKZF1, GSK3B, CDK6, GCG, GZMA, HRAS, RPS6KA1, SOX9, YAP1, COL1A1, KIT, FLT1, ATF2, CREB1, SHH, PLCG2

Column: 41698_2025_963_MOESM2_ESM.xlsx-Data_07_IPA_multivariate-Unnamed_12; 41698_2025_963_MOESM2_ESM.xlsx-Data_19_IPAonly_Features-Unnamed_17
Genes (26): CDKN1B, NTRK1, HRAS, COL1A1, AKR1B10, TNFRSF10B, KIR3DL1, IFIT1, SHH, HSP90AA1, SPP1, PDGFB, CTNNB1, YAP1, KIR2DL3, EZH2, GZMA, RHOA, ISG15, MYD88, MMP14, GATA3, CD36, FGF2, MYC, PARP1

Column: 41698_2025_963_MOESM2_ESM.xlsx-Data_07_IPA_multivariate-Unnamed_14; 41698_2025_963_MOESM2_ESM.xlsx-Data_19_IPAonly_Features-Unnamed_18
Genes (30): AKT3, CDKN1C, CD47, HDAC9, MSI1, MLH1, DUSP6, CD63, BCL2L11, JUN, MAP2K1, ATR, INS, IL1B, RPS6KA1, PIK3R2, CD3E, CDK2, ENO2, PDGFRA, HK1, BID, AKT1, C4A, MX1, TOP1, WNT3A, ADORA2A, OCLN, PCNA

Column: 41698_2025_963_MOESM2_ESM.xlsx-Data_07_IPA_multivariate-Unnamed_16; 41698_2025_963_MOESM2_ESM.xlsx-Data_19_IPAonly_Features-Unnamed_19
Genes (37): CDH2, EZH2, SHH, ITGA5, IKZF1, HPGD, FN1, CREB1, PLCG2, SFRP1, HSP90AA1, PTPRC, CA9, ITGAE, BCL6, RB1, MYD88, CD36, MYB, CHEK1, SDHA, GGT1, ADORA2A, PARP1, CTLA4, MAPK9, COL1A1, FLT1, GSK3B, ACTA2, HRAS, IL2RG, CD177, MMP14, IRF3, PRAME, CD3E

Column: 41698_2025_963_MOESM2_ESM.xlsx-Data_07_IPA_multivariate-Unnamed_18; 41698_2025_963_MOESM2_ESM.xlsx-Data_19_IPAonly_Features-Unnamed_20
Genes (26): IKBKG, ALK, CDKN1B, PDGFRA, YAP1, CASP10, TGFB1, ERBB2, PTPRC, EZH2, ATF2, PDPN, RET, CDK6, SOX9, TLR7, ENO2, MAP2K1, MAPK14, FADD, JUN, MSI1, TNFRSF18, PTEN, RELA, F3

Column: 41698_2025_963_MOESM2_ESM.xlsx-Data_8_IPA_multivariate_stats-Unnamed_12; 41698_2025_963_MOESM2_ESM.xlsx-Data_8_IPA_multivariate_stats-Unnamed_13
Genes (115): SOX9, CTLA4, PDGFB, CDKN1C, RB1, CD47, CD36, TGFB1, AKT1, NTRK1, KIT, PARP1, PTEN, CDH2, ERBB2, EZH2, MYC, C4A, BCL2L11, IRF5, STING1, MAPK14, TOP1, GCG, MX1, RET, ITGA5, ADORA2A, PDGFRA, IFNG, HDAC9, TNFRSF10B, ALK, MAPK1, CD3E, HPGD, CD79A, MAP2K1, ISG15, CA9, SDHA, MAPK9, F3, KIR2DL3, COL1A1, FUT4, TNFRSF18, MLH1, PIK3CA, GSK3B, CDK6, MSI1, IL2RG, SPP1, PCNA, RPS6KA1, WNT3A, CD177, SFRP1, PLCG2, IL2RA, FANCI, CCNE2, BCL6, ACTA2, IRF3, YAP1, DUSP6, FN1, CTNNB1, PDPN, IL1B, HSP90AA1, IKZF1, GGT1, PRAME, SHH, JUN, FADD, HRAS, INS, ITGAE, OCLN, PIK3R2, PTPRC, ATF2, ENO2, KIR3DL1, CHEK1, ATR, CD63, LCK, FLT1, CDKN1B, HK1, GATA3, AKR1B10, TLR7, RHOA, CDK2, GZMA, IFIT1, CASP10, H3C3, ITGAL, MMP14, MYD88, BID, RELA, MAP2K2, FGF2, AKT3, CREB1, IKBKG, MYB

Column: 41698_2025_963_MOESM2_ESM.xlsx-Data_09_WTA_DE-Unnamed_1
Genes (2295): YARS1, MET, INF2, NOP53, ACSM3, MROH9, PAFAH1B2, RTKN, MARCHF7, CIAPIN1, CLTC, HSPA9, SCARB2, EYA2, HSF1, PSMB3, TAGLN, PUM1, NFKB2, ARFGAP1, CSPG4, PPP4R1, VAPA, SCD5, MRNIP, RAP1GDS1, HTATIP2, ARHGAP18, ARMC1, PSMA3, PCED1B, AFAP1L2, FGFR3, ELOC, MFAP2, GLS, FBXO34, ULK3, PTPN13, MALL, MTF2, COL2A1, STK32B, CCL3L3, CCL20, CEP170, TIAL1, SLCO1A2, PMFBP1, LRRC41, ADORA2B, MFAP5, SHISAL1, KCNK2, ARHGDIA, CCNK, TSEN34, AGO2, RPL13, MCM5, LSM8, TRABD, SLC25A28, PLA2G4E, SNAPC1, UBR2, GOLGA8K, SNX6, ALDH1B1, SLC35B2, BSX, TATDN1, SCAPER, CDK18, ENY2, MAPKAPK2, RBBP8, CEBPG, XRCC6, SYNGR4, SSBP4, TIMM23, TMEM68, H1-0, SMARCA2, RPS25, GTF2A1, ZFYVE27, NLRP11, RTN3, ITGB8, LGALS1, VWA7, TUBA1C, AXL, MALSU1, TNN, SH3PXD2B, PSMD11, LRRC8A, TIFAB, MYOT, FRYL, VCP, REM1, FBL, RBX1, TSPAN14, TMEM14B, PHACTR4, EIF3E, SRP14, HIPK4, IL20RB, FKBP10, CSNK2B, STAG2, ZNRD2, SSX2IP, ACKR1, PTPN11, PPP2R2A, SPACA9, MARK3, CANT1, PILRB, TEX47, TBXA2R, ERO1A, ERBB4, ZFPL1, LAMA5, KLHL5, MYC, PABPN1, RBBP4, ZFYVE21, MYOG, SLC2A9, FIBP, NBN, PPA1, TARM1, MEX3C, LASP1, RANGAP1, TRPM3, SLC22A9, IGLL5, F9, CORO1B, ENTPD6, SAMD5, SPATA31E1, IFFO2, FUT7, FBXW7, UBE2C, TPRG1, NR4A3, PPP1R1B, FAM222B, FKBPL, DBN1, ZFAND3, SLC25A6, TFAP2D, NME4, POLR2K, VDAC2, EXOSC2, PES1, GDA, TSPEAR, PLEC, HNRNPU, UBE2Z, NENF, SNRPB, SBF1, EMC2, COL22A1, LPCAT2, SELENOW, IL5RA, IDH3B, CENPX, TARS1, HLA-A, H2AB1, HTR3B, NANOG, CAMTA1, DRAP1, MRPL12, RTF2, SCNN1A, RPUSD2, SIVA1, TM7SF3, VASH2, CTSB, GLOD5, IRF2BP2, PPFIA2, RPL36A, SLC38A10, ACVR1, UBE2L5, HSPA2, OLFML2B, TENT4A, PRKDC, RAPGEFL1, N4BP1, PTTG1, CNN1, SERBP1, KRT15, HMGA1, MDH1, COX16, TAGLN2, RPL34, SPCS3, NR2F6, ADRM1, RNF121, CD101, MAGEB16, HTR2C, RFNG, BCAR3, SNX21, CLIP4, ATL3, MZT1, FPR2, UQCRHL, XYLT2, SCP2, EMC10, DNM1L, ASAP2, TMEM248, SARS1, DLGAP4, VTI1B, IRAK2, C3orf52, PACSIN2, PPP6R3, CCDC177, GPR85, UBE2V2, KCNB1, PML, SLBP, ARSD, LRRC59, KLC1, DPYSL3, CC2D2A, SPARCL1, TKT, LRRN4CL, H2BC11, EFR3A, CCN2, FGF16, VAT1L, C19orf33, OPTN, ATP2C1, PTPN14, BUB3, LRATD1, MKI67, CD27, TSPAN5, TIGIT, HNRNPL, TMBIM6, ZC3H12B, H2BC17, MAD2L1, DOCK5, H1-2, GINM1, ADGRE1, GNB1, DOCK3, MATR3, PDE3B, SHMT2, MOV10, GTPBP1, SUCLA2, COL5A2, TRA2A, TMEM47, DCSTAMP, NME1, CRABP1, FLNC, CD99, PSMG2, HSFX3, IL36B, PPP1R15B, ACSL3, PIP4P2, MNAT1, EDDM13, EXOC5, LY6E, PKM, MAPK1IP1L, TPRX1, UPK1B, DKK3, ZNF563, SLC25A39, ETFRF1, OR1L6, SMAP1, KARS1, CCT3, CSNK2A3, HAS2, CTNNB1, A3GALT2, PPP1R2C, MORC2, SNRPF, BPTF, SH3RF1, STAT3, SELE, EXT1, TXNDC17, MTHFD2, MYO1B, MOB1A, SRSF12, APP, NIPSNAP2, IGFLR1, CFAP206, TK1, RHOC, MCM3, SHARPIN, IFI6, JUN, MEX3D, CEACAM5, KDM2A, VASP, LACTBL1, FZD6, PFDN4, KPNA2, PALLD, RPS9, DUXA, PLA2G4F, H3-3A, SLC25A5, ATG5, P3H1, WDR11, PSORS1C1, MAGEC1, EIF3D, AKT1, ESYT1, RPS3A, FLT4, NUMA1, GRINA, SNAP91, RNF213, COL3A1, SUN2, NHSL3, OTOR, ADAMTS2, C11orf96, METAP1, RBM47, NDUFB9, EZR, RPS2, RGS4, RAB24, NAT8, RBM25, MXRA8, PSMB2, LHX8, RPP25L, PRNP, CERCAM, FEV, CHCHD1, CCDC152, UBA2, WDR45B, ANKRD40, WDR43, PUF60, ESM1, MROH1, DGCR2, IGFBP7, AURKA, DEFA6, CCDC88C, MLC1, SERPINE3, RPL11, P3H3, FRY, SNF8, PYDC5, ARHGAP9, MANF, RPS3, KRT10, DYNLT2B, GPR87, RTCA, DYDC2, NDUFA3, HNRNPA1, NRAS, MAP3K2, ADAM12, STC1, LRRC66, CTRC, UFD1, MAP7D1, MMP14, CCT8, CYSLTR1, GBP7, GRHPR, COL6A3, TNFSF10, FBRSL1, RPL7A, TYMP, HPRT1, ATP5MC3, RBBP7, SYNPO, IRAK1, OR5W2, TRIR, STIMATE-MUSTN1, TMEM219, DDX24, TIMP3, BMP1, CIMAP1A, NCOA7, CA6, STX16, SNRPC, NLN, IL16, FADS3, GRIA4, DENND3, SYT9, C2orf78, TAOK1, ZKSCAN7, OST4, CORO1C, ATP5PO, DMAC1, MOG, LSR, NAA20, ZDHHC16, BLTP2, CTNND1, HAUS4, HMGB2, HDGF, LRRC55, ACTR1B, U2SURP, THBS1, ITGAV, SHISA5, COX6C, EIF3L, LUM, FASLG, DYNLL2, CUL4B, MYO9B, GATD3, YIF1A, TACSTD2, PKP2, ARL6IP4, AP2B1, AMD1, HDAC8, TXLNG, YBEY, PDPN, MDH2, RABGGTB, LCN10, RIC1, ADSL, ETS1, MUC6, GDPD3, POSTN, IVNS1ABP, KLK2, PLXND1, FCRL6, FZD7, MYH9, CCN1, ACE2, HNRNPDL, STRN3, TACC2, PMP22, SLC43A3, CTRL, HSPBP1, EPN1, VAMP3, SLC9A1, MCHR2, FAU, NCF4, CTAG1A, JOSD1, MON2, CCT6A, NDUFV1, MARK1, C5orf52, COX7A2L, RAB2A, ALYREF, LMNA, IL17A, NRDC, CTTN, IRF2, SACK1H, GK2, RBFOX1, LGALS3BP, IPO9, SSH1, NAT9, COL6A1, ACAA1, SKP2, VAT1, GARS1, YME1L1, PPP2R5D, GRK4, YIF1B, PPIAL4A, THBS2, MYOF, PHC2, DCTN3, SIRPG, SLC2A14, DDX54, CUL1, TIMP1, ITGA1, RIPK2, CAMK2N1, GRM7, ALDOA, PRELID1, EIF3M, PLXNA1, CACNA1A, SNAI2, SRRM1, MYL9, VPS37B, TBC1D16, GRK2, MARCKS, VIM, TMSB15A, CREB3L1, ATP5PF, ADAMTS12, LZTS2, LGALS3, PDLIM5, DDRGK1, MGAT1, RPS5, RAN, PPP1CA, ATP2A2, APOM, ADAMTS7, CCNL2, SIGMAR1, INPP5D, OR52J3, ICMT, ARMS2, TM4SF1, PLEKHM2, SUMO3, YEATS2, VAV2, CTRB1, PCNA, ARF1, KHDRBS1, STIM1, SH3BGRL3, GDAP1, STK24, KRT8, SPP1, MEIOC, CTDSPL, SH3BP1, MICOS10, CFAP251, HSP90AA1, SGPL1, EFCAB13, ZMIZ1, VSTM2L, KCMF1, LIMD2, RPS21, PRMT1, SP100, C11orf65, ILK, PAPSS2, HSPD1, CD59, MT2A, ACTR3, MSN, CD151, DPYSL4, UBE2NL, AADACL2, SDCBP, TEAD2, CD44, GPR68, EMD, AMIGO2, GATA6, DUOX1, CDC37, B3GALT1, VPS29, GSDMD, BCL2A1, RPS16, HNRNPUL2, INTS3, TAOK2, DDAH2, NPM1, CD68, GATA1, ASRGL1, MRPS15, C1orf122, OPN1MW3, RCC2, PLOD1, LRP1, ZNF737, VGLL4, NOP58, ETS2, FAM114A1, FOXJ3, MYO19, KTN1, BHLHA15, LYVE1, STMN1, LYPLA1, MRPS28, PSMF1, PFDN5, ITGA3, B4GALT1, RPL35A, AFMID, ARV1, CIMIP7, PTPRU, TMED9, SOX9, VANGL1, SF3A2, STXBP5, OR51E2, MCRIP1, ATP5MJ, TRIM44, FAM91A1, COL8A2, PAPOLA, TMEM230, DST, TWSG1, LSM14A, SLC9A9, CYP4B1, DYRK2, IGFBP4, TOP2A, DEFB127, PYGL, RALY, RPL4, RER1, TMEM165, SPATS1, EME2, SPHK1, TRAPPC1, G3BP1, TMEM256, RPL28, ANKRD36, CD1E, NET1, CEMIP, GALNT2, LSM2, ALDH5A1, SI, TFDP1, PDE7A, LOXL2, LRCH2, CLTA, PSMD2, NREP, OAT, PTK2, GABRP, TLN1, NBEAL1, ARPC1A, AP2S1, PGAM4, CHCHD10, APH1A, B3GAT3, ARMC12, CLIC1, PSME1, CPSF1, CLNS1A, PSMC2, OLFM1, ATP6V0A4, PLEKHG3, CDH3, BRMS1, RCOR3, COL18A1, GBX2, PFKL, NETO2, MTA1, FAM20C, DDX18, DDR1, PRDX3, SNW1, PDCD5, BPNT2, TREM1, HLA-B, IGF2BP2, TPK1, RAB12, SELENOH, RIPOR1, FHL3, VN1R2, MED25, PP2D1, H2BC10, SDHB, CIMIP6, HNRNPK, ARL6IP1, MTSS1, ITGA5, SPINDOC, CNPPD1, CDC42EP4, TMTC1, NUCKS1, KIAA2013, SHANK2, SFPQ, OR2T34, ABHD15, HBB, LOX, CBY2, PLEK2, RAP1GAP, HMGB1, SPINT2, RPL31, CENPU, ZFY, YTHDF3, GPR37, BBX, ZNF707, LRATD2, NUP54, STMND1, TRIM47, NDUFB3, PA2G4, CTXND1, PPME1, DYNC1H1, SLC7A5, TIPARP, STK25, SLC33A2, TM9SF3, DES, PRDM16, TUBB1, RCC1, ITGA2, KCNA3, ANKRD10, YWHAZ, CTDSP1, IDS, STAT1, MFN2, TOMM40, CTBP1, MMP7, KRT1, MED30, SSMEM1, COL8A1, ZNG1F, IGSF3, PCDH7, CIT, PLPPR4, PCNX4, JPH2, PDE6A, MS4A3, OR52B6, NFIB, AFDN, SLC25A3, CCDC80, ALLC, DCBLD2, TGFB1, KIF2C, RPS29, ADAM19, NEDD8-MDP1, SORL1, CRTAP, BMPR2, ANXA7, SEM1, EMILIN1, FXYD3, MELK, DNAJB7, WDR93, IFNL1, ADGRG1, PTHLH, ELF4, FTH1, MTDH, MAGEB18, MEA1, SCAF1, ZFAND5, GPBP1L1, CDC73, FAM120A, ZFR, C10orf71, APOC1, RNF139, MT1M, TMSB4X, RPL19, ACTA2, PSMA1, PSMD8, DNAJC8, PLSCR4, PPP2R2D, PPP1R8, MAF1, ATAD1, COLGALT1, DARS1, SGK1, LEPROT, TMEM179B, SYK, IRF4, FKBP4, ATP1A1, PGRMC2, PRKAB2, CHST15, DAPK3, GNA13, DDX47, LTB4R, ERGIC3, AGTR2, LAMB3, OR10G4, FUNDC2, ANP32B, H1-5, CMPK1, RPL8, ZFP36L2, ARPC3, IL1R1, NPRL2, ENDOD1, PFN1, RPS4X, IFNB1, MARK2, OR52H1, CD81, CNBP, PHF20L1, ARHGAP29, MAN1A2, SSR3, PGM1, TRMT9B, TBC1D10C, HNRNPF, RABAC1, HDLBP, SND1, COL11A1, XPR1, MARCHF5, RIC3, TBL1XR1, HSPE1, DDB1, ZDHHC8, UNG, EGLN2, PDIA3, DNAJA1, SPATS2L, HEYL, NAA10, HOXD1, SRSF4, SEC14L2, RPL27, PRMT2, TFE3, SNRPD2, YKT6, EEF1G, PPP6R1, PRR5L, SPINK5, PLCB3, IGFBP2, APOBEC3B, FKBP6, CNNM3, ZNF329, DERL1, NFYC, SLTM, ESPNL, TRIM55, MRPL42, SF3B3, CD63, VIRMA, SLC16A3, UBA6, ACTBL2, PSMB7, NDUFS6, CARD10, RPS15A, PTOV1, FXYD5, QPRT, IRF8, HNRNPA3, AKNA, TRMT112, PPP1R9B, NHP2, RNPS1, AMZ2, RBM6, DPF2, RASSF5, MARCKSL1, FBXO15, TMCC1, CTRB2, CCT5, NUDT21, HS6ST1, SERPINB11, RBM38, C12orf75, FN1, ANO6, RNF19A, RARA, CCNI, SNTB1, TEX51, SERINC2, G0S2, ARL4C, REST, DHRS7C, RPL18A, MAD2L2, EIF2S1, MYBL2, CCL21, PLOD2, ARFGEF1, ATAD3B, ASB12, XRN2, PFN2, ERI3, MICAL3, RPGRIP1, DYNC1I2, TRIOBP, NXF1, DVL1, SH3TC1, ANLN, INPP4B, RPL24, CCDC200, MYL6, P3R3URF-PIK3R3, CD46, TRAPPC3, TMEM160, FST, MAP3K11, RPL15, SLC39A12, LENG8, PCBP1, CDC42BPB, YIPF2, SP2, PPDPF, NMU, SEC61A1, CFDP1, ACOT9, SLC3A2, RAB31, PLCH2, ZNF691, SEPTIN2, CLEC4G, RPL36AL, SCARA5, CTNNAL1, CPNE3, EXT2, PSMB11, NSMAF, PSMA2, CAPZB, MEAF6, RNF38, ESRP1, GOSR1, KLF7, FAM25C, UBQLN1, MRPS5, PRPSAP1, YWHAG, RAB1B, NUDC, CBX1, MACROH2A2, IST1, FLT3LG, NBPF9, TINAGL1, VOPP1, GSTO1, AK2, KPNB1, CCND1, CYTH1, RPL27A, DAD1, ADNP2, MXRA7, BARX1, DESI1, ALG8, EEF1D, DAB2, DCBLD1, SETD3, CA9, UBE2V1, GPX1, NUP62, MRPL15, MAB21L1, SNX17, BCL2L13, NPM3, KBTBD6, RTRAF, PRDX5, HLA-DOB, LMCD1, MEIS3, VPS25, SRPX2, ANXA8, TIMM50, HNRNPA0, PPM1A, EIF4A3, PIM3, GLT1D1, CHURC1-FNTB, RBFOX2, CACUL1, SRM, ARL6IP5, MT1HL1, UBTFL1, RPL38, RPS6KA3, MUC4, OR2A2, PSMD4, ADA, RPL6, GARIN2, PRSS23, UBE2D2, MGST3, WDR77, USP10, CAST, TOMM7, COLEC12, CAV2, SIDT1, PAFAH1B3, MRPS18C, CELSR1, MRPL52, WDFY4, ESRRA, SAMD14, PSMD14, TCIRG1, NDRG1, SYNGR2, GTF3C1, ROBO2, SEPTIN7, ECE1, TNS1, RAD23A, C1orf141, OR4F5, MUS81, VCAN, EFEMP2, IL4R, MAN2A1, ARMC9, TRAF4, FLII, RPS8, FGA, TMPRSS11A, CERK, PRKCSH, PGAM2, GNL2, POLR3E, HMGN1, ANAPC11, TPX2, RASAL1, LPAR3, ERRFI1, HPS1, NDC1, DSG2, CXXC1, PRPS1, GP1BA, GPC1, CUTA, ZNF532, YWHAH, SH3KBP1, PCBP2, IGSF22, VCF1, XPNPEP1, WASF2, SYN1, YWHAB, PDZD9, DDX39B, C5orf58, SLC10A3, VSIG4, YWHAE, OR52K2, TXLNA, FJX1, INHBA, RTN4, ERH, HAT1, MAD1L1, XPO1, PLXNB2, BLCAP, PLEKHA5, TOP1MT, TESPA1, EPHB2, A2M, RPS19, FUBP1, C1orf167, DNAH6, RELA, COL1A1, SERPINH1, UBE2D3, NUCLEOLIN, SUV39H1, CORO1A, SLC27A6, PSMC5, IFIT1, EIF5, KANK2, OR5AP2, COX6B1, KLRF2, AP2M1, TRA2B, IRF6, F8A1, OR51F2, TPI1, EIF4E2, COL5A1, ZNF253, ITGA9, JUNB, GPS1, AHCY, RBMS1, SPRR4, RACK1, WAS, TGS1, FEM1B, PRICKLE2, RRS1, EIF3H, H4C15, MAT2A, HS6ST3, CHST2, MYO7A, RPS27A, CD82, PDP2, ITCH, HACD2, HPSE, MRPL21, GSK3B, MRPL14, TGFB1I1, VEGFB, PDE3A, SOD1, C11orf42, RPP25, DHX16, COL4A3, RND3, RUNX1, LIMS1, LRP11, NOC2L, MED15, ARGLU1, UBAP1, SRPX, GALNT14, MTHFD1, RASGRP2, PLAAT1, KCNQ2, GNAS, MRPL20, PARVA, ANAPC7, CAPNS1, PRDX4, MAX, NCBP2L, PACSIN1, EIF1AD, ASH1L, GSN, CFL1, ICA1L, TMEM14C, TCEAL8, TAX1BP3, SLC25A11, KDM4C, ZMAT3, FSTL1, RRAS, SRP68, MARCOL, RAB35, TMED2, ANKRD44, AP3B1, FBN1, MASP1, VTA1, ID1, RPS24, CNTNAP3, UBALD2, ZCCHC17, ZC3H3, DNAJC9, GIT1, TMSB10, CRYBA1, ENOPH1, BCAR1, TMEM239, EIF4EBP1, LHFPL4, MCM4, BACE2, FRMD6, CAV1, ATP5PB, CAMK2D, SRSF9, CD47, NHLH1, ZNF431, MYL12A, PAK5, PANK4, PLA2G4D, ACTN4, FSTL3, PDP1, ERGIC1, KRTAP25-1, RPL22, PAICS, MORF4L2, PTTG1IP, ZPBP2, LAT, SMARCA5, SMIM30, ATP5ME, NUDCD1, PACS1, FILIP1L, DECR1, TNPO1, AURKAIP1, HOXB7, FGF3, PDGFRB, CRYGB, H4C3, KLF18, ADSS2, CDH11, STOML2, ITPR3, ARHGAP1, CCDC85B, TMEM59L, PLAAT2, ADAMTSL3, MAP3K5, SOAT1, OR6Q1, PPP2R1A, ID2, PDHX, LY75-CD302, FNDC3B, EFNB1, LDB1, LSM12, PDLIM1, TGIF1, SYN2, H2BK1, NDUFB8, ADAMTS18, ANXA5, ZNF853, HYAL4, FLNA, COX8A, RARRES2, RPS14, AMBRA1, CYP4F22, TSPO, DMAC2, ACADVL, SEC23A, LSM14B, SKIL, KANK1, EDNRA, CAPSL, CFP, CSE1L, RDH12, VAX2, ADCK5, ACTN1, CHLSN, RPS6, TGFBI, TPM1, ATOSA, COL12A1, UBN2, KIAA0930, MYOD1, BNIP2, MTFR1, ANKRD13D, TMOD1, MT1X, LMF2, WNT7A, GNA14, AHSA1, MARCHF6, HSD3B7, LDHB, SDHA, PSMA6, EIF5AL1, SMS, DRC2, SUDS3, CAPRIN1, ASPH, CYB5D1, H2AC17, CD109, POP4, CAMKK2, CCDC81, GRK1, MYF6, SNRPA, RPS20, PRKACA, MYEF2, MEP1A, NSD2, PPFIBP2, IFNGR2, RPL37, RUVBL2, ADAM9, PRPF3, RPL10A, PDLIM7, OR51E1, RPL30, CDC42, NRN1, SF3B2, CEP55, JOSD2, CBX7, EBNA1BP2, ISG15, XKR5, FCMR, H2BC26, RDH11, LIMK2, RALB, YBX1, RHEB, NDUFB6, PRKCH, RAP2B, OPA1, API5, ASPN, GSK3A, KRT19, EMC6, MYL12B, CEBPD, SCRN1, ARHGAP45, CXCL3, KPNA6, UBE2E1, EMP3, OR14C36, NEDD8, UBAP2, ANTXR1, COL6A2, LUZP1, PAK1, MGP, PABPC4, CCNG1, SACK1A, CTPS1, SCAND1, BGN, SEMA3A, CIBAR1, OCIAD2, SCAMP1, ZNF557, RSPO4, FAM228B, SRI, SUMO2, HSP90AB1, RHOD, HNRNPC, BAD, TIGD3, PTDSS1, RGS11, NRIP1, DSG1, PABPC1, DACT1, ZDHHC12, SLC47A2, UHRF2, OLR1, MSH6, SORD, MRPL37, EIF4A1, DLX6, GPI, PPP1R13L, C1QTNF6, PYGB, NAA15, NDUFS8, CTBP2, LPAR6, ANGPTL2, PLK3, RARG, DLG5, CLIP3, NSG2, CLSTN1, HIGD2B, ANKRD40CL, ANGPTL6, DDX17, ENAH, LDHD, ERCC3, TOR1A, JAG2, SPARC, AUP1, OAZ1, VMA22, MEAK7, HES4, UBE2W, EPB41L1, PXN, RPL23, DCAF5, WDR1, DUSP3, MRGPRX2, HNRNPA2B1, ARF3, E2F4, UPK2, EMB, ISLR, CLEC4E, ZNF573, PTGDR2, MMP11, MASP2, PEMT, PNN, RSPH4A, DNASE1L3, CALHM1, HP1BP3, H2AZ1, FGF17, CIITA, MRPL13, RPS11, ZNF132, HCN3, COL10A1, CTHRC1, ARPC1B, MRPL11, RB1CC1, NUP98, ZNF493, XIRP2, DHX15, DNTT, TFEB, AKIRIN1, RPS6KA1, RAB27A, TFAM, SNX25, PPID, TRAM1, SLC16A4, KLF17, SH3BP4, PGK1, ATP2B4, UBE2S, TMEM65, ATP6V1H, CCNA2, MFNG, DPEP1, SMC6, POLA2, OR6C68, PFKP, PRR13, WFDC12, TAF2, OR52E8, TENM2, HTRA3, THOC6, CHRNE, AIP, HSPA5, PLA2G3, RPN1, UBR5, PICALM, SPINK2, SDC2, EIF3K, COX6A1, ITGB4, HNRNPR, GLG1, RANBP1, OR56A4, MXRA5, NT5C, BNIPL, VDAC1, MAGT1, BOD1, EGFL8, POLR2A, CAPN2, ITGA11, ARHGAP23, CCDC69, CCS, PPP4C, SFR1, PPFIBP1, RIMS1, PAIP1, VCAM1, P4HB, AREL1, ZNF726, RNASEH2C, ITGB6, RPL7, P2RX3, TNFRSF21, EIF2S3B, COQ9, ZMAT1, AGTPBP1, LAMB2, TNFRSF6B, CIC, HADHA, ELAC2, TIMP2, SEC31A, RBM14-RBM4, OR8J1, TAF1D, LAMA4, SLC16A10, EPB41L2, URAD, ZNF835, MSI1, NAP1L1, CT47A7, PPP1R14C, GALNT3, ONECUT1, STAMBP, ZNF207, LCN9, CRIP1, NOP56, GDI1, KIAA1755, ABCG5, FASN, DDX60, SPMIP1, C1QTNF7, PDIA4, RPS7, ZC2HC1B, JPT1, TMX1, KLC2, SCFD1, EGFR, TMEM233, SNX29, NAPRT, ABHD17C, ERF, ETDC, EIF2AK4, SPRED1, IFI16, FAAP20, XG, SNRPG, PDXK, TRIO, RPL26, FFAR1, STON2, RPL5, IL18R1, ZNF483, BAX, MRPS17, TOGARAM2, DDOST, POLD4, GADD45A, NUTF2, FSCN1, IFNW1, SPSB1, RASA4, TPSB2, GALNT1, COTL1, KRT18, CD19, HMGN2, DDR2, PRR15, NMT1, SDC4, COX5B, CALD1, MYO1C, PLXNA3, ARL2, HMGB3, ESYT3, JARID2, AGFG1, PRRC2A, PLSCR1, CYP7B1, CYRIB, TNS4, SNRPD3, DUSP6, IL12RB1, ZMIZ2, PTMS, PDIA6, CYB561, RPS6KA4, CKS1B, GRB2, CACNG4, OTUB1, CYC1, TNFRSF10B, AP3S1, NUP35, SRSF11, GALNT9, OR8G5, ZNF524, TMED10, PDAP1, GASK1B, SLC52A2, SUMO1, H1-4, STK32A, THY1, COPS5, EIF1AX, ATF4, PBOV1, GGA2, PDHA1, SFRP2, PSME2, AGTRAP, GTSF1L, NME1-NME2, PEX2, H3-3B, MTCH1, BANF1, B2M, EIF3I, PARK7, TMEM50B, RGS10, CCL24, PDS5A, NCKAP1, PSENEN, MSANTD3, SPINK7, POLR2H, LPL, EIF4G1, PPTC7, YY1, HNRNPUL1, POLE4, PPP3R1, GPN1, DYRK1A, CALML5, CYB5R3, WAC, ATP6V1E1, SREBF2, HNRNPD, LY6K, CALCB, ENO1, GABARAP, CNN3, PSMD7, SLC39A4, CHMP1B, DIP2B, PSMC4, C8orf82, DPP3, EFTUD2, SLC6A11, PDLIM3, JPT2, FAR1, ARX, CERS6, SAMD4B, KLF9, ITGB5, AK4, HOXB13, OVCH1, CCDC47, INTS8, OR51F1, SAMD3, KDM1A, BNC2, SIPA1L3, SZRD1, OR10A4, LHFPL1, VPS28, EWSR1, FKBP1A, CRIP2, BIRC5, DYNAP, SPECC1, NACC1, H2AC11, NPC2, CALM3, SOSTDC1, POF1B, OR5H15, OR7G3, RPL9, SSC5D, ATP5MC2, AGRN, GREM1, PTPRK, NCK2, SNCAIP, FARP1, HLA-F, RBM14, FAM81A, SEPTIN11, VPS39, DCTD, SAE1, CXCL8, AZIN1, TRIP6, TMEM134, PRKAR1A, SDF4, NADK, EHD2, S1PR4, BCAP31, NLRP3, HIC1, PSMA5, PROX2, HDAC1, OR1A1, SLC2A4RG, SLC5A8, HCFC1R1, CHST11, ADH4, PRDM6, RPS10, TSNAX, FUS, APELA, SV2B, MRPS21, PLEKHH3, AKT2, ABCF1, CCND2, SLC1A5, CTSH, ANKRD24, DNAH3, LUC7L3, SINHCAF, EBAG9, TNFRSF1A, WDR74, EPHA8, ZNF706, ECM2, AFAP1, EIF4B, REEP4, CDC20, HSP90B1, KRT20, FHL2, U2AF1, TMPO, SYPL1, ASAP1, IFITM3, GRAMD4, PRDX1, CAPS, LAPTM4B, TUBB, ZNF469, GFUS, PEBP1, CELF1, CALM2, FAP, BPI, RGS9BP, H2AC6, OBP2B, LAMTOR1, OAZ3, VN1R1, GNA11, CBX4, TCEA1, LPCAT1, VPS13B, NOLC1, UGGT1, VCL, MT1E, HSD17B12, PCMTD1, LCN15, SKOR2, MYO10, GLUD1, BAIAP2L1, CDK2AP1, RCN3, PYCR1, KRT27, PTPN1, TLE5, UTRN, SLC39A13, SMARCB1, EXOSC10, ZNF276, KRTAP5-8, RGS14, FRMPD4, NRBP2, BCR, EIF3G, RSKR, ITPR2, C9orf152, GGTA1, ATP2A3, SNX5, AURKB, HPR, SLC66A2, RAD21, ANKLE2, SRSF2, EFNB2, ZNF169, ZC3H11D, ALKBH5, VWC2, RPS23, MICAL2, AKR1A1, RCBTB1, NRXN1, SEC61G, AEBP1, CDC42EP3, DEK, GNG5, TRIM28, GNB2, NUCB1, TFCP2L1, AJUBA, PROM2, SULF1, ICAM3, GYPE, GANAB, ZYX, RAMP1, SSRP1, ITPA, MIF, NR1D1, SRSF6, TBC1D3B, ZFHX2, OR4A16, P2RY4, TSKU, PSMB1, PSMA7, ANXA11, MLF2, INSM1, DDX21, ITGA6, MRFAP1, IL36RN, IFI27L2, TMPRSS15, IER2, SHISA9, BCAT1, DYNLRB2, CAPN1, ABI1, CNPY3, ADH5, RSL24D1, MOGAT1, EIF4E1B, EVX2, EIF4A2, MLXIP, USP14, RPTN, PPP1CC, USP31, MPEG1, MME, CTSZ, DCAF12, GABRR1, PABPC4L, PLEKHF2, NDUFA5, PTPA, NID2, BSPRY, GALNT10, ERCC1, ATXN10, DR1, NONO, FOXC2, TMEM108, BMP8A, SKI, LACTB2, IQCH, ERFL, HDAC9, ARPC5, TPM2, STIP1, ANHX, MRPL49, RCN1, MCFD2, OR10A2, SERTAD3, TANC2, FPGS, PAGR1, RPL18, SF1, SMPX, WSB1, HSPB7, CBX3, GPAA1, ATXN2L, HDAC7, FIBIN, OR2W1, CDK1, TPTEP2-CSNK1E, TRIM49D1, RSRC2, CYP2C19, OOSP4B, SLC38A5, SCYL1, CYSLTR2, PSMD3, PSMB4, PHF13, DMWD, ITGB1, RGPD2, MFRP, SLC1A6, LSM6, FAM171A2, ATP1B1, TGFBR3, FZD2, ZEB1, APOC2, CCDC8, SEPTIN9, TAF15, SAMD11, NEIL1, FKBP3, PHB1, TESC, NFE2L1, PAEP, SRSF10, UQCRB, PTPRF, VEZF1, GATA4, KDELR1, MRPL48, CDK2AP2, TPM3, SHOC1, HNRNPH3, APOBEC3C, SRC, KCNA6
